Paper: PMC10313990
Gene lists read by software from the paper's tables and supplementary files (Rummagene). Names were converted to human gene symbols, whatever the organism studied; row order is not kept.

Column: ard-2022-223570supp007.xlsx-Hoja1-Supplementary_table_4_List_of_the_460_differentially_expressed_genes_between_cybrids_with_and_without_the_mtSNV_m_16519C_sorted_by_Fold_change; ard-2022-223570supp007.xlsx-Hoja1-Unnamed_9
Genes (444): ADAMTS17 LARS1 TYRO3 BDP1 ZNF91 OPN3 EPRS1 UBXN2B H4C12 ADAMTS6 UBR5 TIAM1 UCP2 CACNA2D3 TAGLN3 UAP1L1 KIF13A ZNF468 IL6 CCDC74A COL18A1 MOCOS AHI1 FXYD6 CERCAM TCEA2 MCTP2 WWTR1 IL1R1 PLPP3 BMP7 ID1 RIPK2 PHYH MAPRE2 LIN9 HEATR1 NIPSNAP3A PPP2R5A DOK1 SCARA3 DPY19L3 TUBAL3 CHML RIT1 ADGRL3 PWWP3B NPLOC4 HLX ELFN1 ALDH1L1 CXCL11 TCEA3 FGF11 HHIPL1 TMEM179 ZNF420 TMEM255A OTUD6B MYD88 EBAG9 MDK LAMC3 PRTFDC1 PLAU ARHGEF40 MAP3K11 TUBA1A LRRC34 CMTM7 IL1RAPL2 PSKH1 IL24 ASB6 ZNF443 GSTZ1 SIRPB1 VIRMA NSG1 CTSZ NDP ALAD CHFR SLC26A4 TMSB15B H2AX SLC2A4RG ADCY6 GRIA3 ZNF141 SERPIND1 SUMF1 TLR4 TRAM1 MAPKAP1 NPAS2 ATP6V1G1 ARPC1B MCC GAP43 SERPINE2 NDUFAF2 RIMS4 RAB40B RRAGA PIANP STC2 VEGFA KIF26B IRF2BP2 SCN4B LAPTM5 TINAGL1 UAP1 GRN POMGNT2 PLEKHH2 SCD5 EPC2 QPRT LIMS1 SLC22A23 RADX OLFML2A BLID UCHL1 SEC62 ZMYND19 DPP7 SPTBN2 NQO2 GGPS1 BCAS4 ABTB3 ZEB2 PXMP4 ATP6V0D1 CCNL1 CPT1A IGIP CGREF1 TIPE3 GFOD1 IRS1 ASPH TMEM229B GALNT2 TCN2 PGAP4 SLC7A2 MIGA2 GORASP1 PTPRU MPP2 ESYT3 LAYN HERC4 EDF1 H4C11 TESK2 MAPK3 LDOC1 HAUS7 DCAF13 KAZALD1 PABPC1 HPDL PRSS23 ATP2A3 CCL20 WHRN BRD3OS RTL8A SIRPD MARK1 CBY1 PXN RPS15A LCOR MAGEF1 ZNF816 ADAP1 PHACTR2 FABP4 SHC1 DNAJC22 ZFYVE21 SOX9 TOMM20 UBE2L6 SP100 MRM2 SBF1 RIPK4 FOXN4 NUP37 MAGEE1 BICD2 RXRA PRKCI PLA2G7 ENOSF1 LYPLAL1 NIPSNAP1 RB1CC1 PKN3 FABP3 ZNF83 CHST1 ATF7IP IGFBP1 MYO1B CD276 MORC4 TAS2R3 UCK1 SOD2 TPCN1 PYCARD SLC25A39 TRNP1 ISM1 ABCC10 EDIL3 ABLIM3 TMEM107 ISLR2 ZNF416 IGFN1 SHTN1 ECH1 PIR KIAA0040 KCNAB2 RPUSD1 FSCN1 DUS2 ART3 VAX2 SDSL PIP4P1 DUSP18 PCDHGC3 SLC2A6 WDFY1 ZNF530 AGPAT2 NIPAL2 EMC1 COXFA4L3 NIBAN2 EMC9 IRF2BP1 SLC44A2 APC OSMR USP11 BPNT1 RPL35 RASL10B NPR2 TM4SF18 STMN3 BHMT2 FOXD2 NNMT PLTP ANAPC2 CAPN5 MMP7 CHMP6 TRPV2 F3 PHC3 INTS7 EEF1A2 CHRM3 SNTA1 SORL1 ZDHHC12 PIERCE1 CHGB DBNL CDH6 H2BC12 RTN1 MYNN PPDPF TP53BP2 SERPINB3 TAS2R10 ARL2 ZFAND1 ZNF256 SERPINF2 CHST15 TNFRSF11A PAQR4 KPNA5 RANBP2 MIA TRMT11 FNDC3B OGFR AMOT SLC35F4 NTSR1 ARPC5L CRIP2 STK3 CABLES2 ZNF736 ZNF692 ZNF200 CCSER1 CHLSN PPWD1 PATZ1 SHISA2 MANSC1 PSMD5 CDT1 RRP15 LMF2 PTGIS UNC119 PRSS12 GPR132 ERRFI1 CAMK2D TMEM67 SPR CDC42BPA ADRB2 TMEM60 PTGS2 DYNLT2B MSANTD3 SNX16 MAP3K9 PPARGC1A TMEM176B HIVEP1 FRMD8 EGFL7 PCGF2 XKR5 E2F5 PCYOX1L QPCT PTPA GSN VAMP5 CABLES1 PML BCHE DNAJC30 TAF5L SPHK1 KRT8 SERPINB4 TGFB2 H2BC13 CTNNBIP1 FOXD1 MCPH1 TRIM59 GUCY1A2 SETBP1 GON4L KLHL26 SLC10A5 HAS2 TFB2M DLC1 SMYD2 FPGS COL8A1 ADAM8 MTCL1 RALGDS DVL3 RILP RDH10 LHX1 MIMS2 CSF1 NCEH1 SLC38A2 SPINDOC BNIP3 GOT2 ZNF850 PLSCR3 TRUB2 DCP2 PURA ITGB2 SMUG1 CHD5 OTUB2 GLIPR2 AKT1 PLLP KCNQ2 TP53I11 ZMYM6 MAP10 EID1 PHOSPHO1 PDPN SPRTN CENPF ATOSB MED27 SURF1 TPD52 TPP2 RFX8 MNX1 DAB2IP TLX1 PYGL SSR2 TSNAX SLC9A8 CHCHD6 FCHSD1 DAP3 C2orf72 TLE1 MIA3 MVB12B GRHPR RELN KCTD12 PLCD3 FRMD5 ENTREP2 COA3 SOX18 CCDC74B SLITRK6 LAPTM4B

Column: ard-2022-223570supp003.xlsx-Hoja1-Unnamed_6
Genes (12): MT-ND6 MT-ND4 MT-ND1 MT-ND2 MT-CYB MT-ATP6 MT-CO1 MT-ND3 MT-CO3 MT-ND4L MT-CO2 MT-ND5
